Paper: PMC8106654
Source: Rummagene, which extracts columns of genes from supplementary tables. Genes are given as human symbols even where the study used another organism, and not in the table's order.

Column: NIHMS1684802-supplement-Supplementary_Table_S2.xlsx-Annotation-Supplementary_Table_S2_Gene_ontology_of_the_proteins_that_bind_SLFN5_in_absence_or_presence_of_IFN
Caption: are involved in the regulation of cell cycle progression (Fig. 4b right panel and **Supplementary Table S2**)
Genes (49): RPL18A, RPS9, CNP, RPL13A, SEC61A1, DNAJA1, RPL9, PHB2, OTUD4, E2F7, RPL21, DNAJA2, CKAP5, RPL34, HDLBP, PAF1, RPL13, AFG2B, RPL18, DNAJA3, CKAP4, AFG2A, SLC25A22, CPT1A, SNRNP200, KTN1, TBL2, SRSF2, RPL10A, RPL35, SKA1, RPLP2, RPL17, ATP1A1, RPL14, ABCD3, ELAVL1, RPL32, SRSF6, MMS19, RPL36, RPL29, RPS8, RPUSD4, IPO7, ASPH, TRIM25, LMNB1, TUBB4A

Column: NIHMS1684802-supplement-Supplementary_Table_S1.xlsx-Sheet1-Supplementary_Table_S1_Putative_SLFN5_binding_partners_detected_under_untreated_and_or_IFNa_treated_conditions
Caption: as putative interactors of SLFN5 only after IFNα treatment (Fig. 4b left panel and **Supplementary Table S1**)
Genes (21): PGAM1, ECH1, XRCC6, LACRT, SF3B2, RFC2, PIGR, PTMA, DDX18, ALYREF, TOP2A, GLYR1, RACK1, GANAB, HACD3, VAPA, KRT86, QPCTL, PRR4, CLIC1, TRIO
